Paper: PMC10927507 (part 2 of 4)
Source: Rummagene, which extracts columns of genes from supplementary tables. Genes are given as human symbols even where the study used another organism, and not in the table's order.

Column: pnas.2319366121.sd03.xlsx-ssGSEA-selected_pathways-AML-Unnamed_21
Genes (89): AAR2, BUD23, C1QBP, DDX56, DIMT1, EBNA1BP2, EIF2D, EIF3C, EIF3F, EIF3L, EIF6, ERAL1, ERCC2, ERI3, EXOSC1, EXOSC5, FBL, FMC1-LUC7L2, FTSJ3, GEMIN4, GRWD1, IMP3, IMP4, LAS1L, MALSU1, MRM3, MRPL22, MRPL44, MRPS2, MRTO4, MYBBP1A, NHP2, NLE1, NOB1, NOC2L, NOP14, NOP16, NPM3, NSUN5, PDCD11, PELP1, PES1, POLR2D, PRMT7, PRPF31, PRPF8, PWP1, RBFA, RPL10, RPL10A, RPL14, RPL24, RPL35, RPL38, RPL5, RPL6, RPL7A, RPL7L1, RPLP0, RPP40, RPS14, RPS19, RPS21, RPS5, RPS6, RPS7, RPS8, RPUSD3, RPUSD4, RRP1, RRP9, RUVBL1, RUVBL2, SF3B5, SNRPC, SNRPD1, SNRPD2, SNRPD3, SNRPF, SRSF6, SURF6, SUV39H1, TARBP2, TRAF7, UTP11, UTP4, UTP6, WDR12, WDR46

Column: pnas.2319366121.sd03.xlsx-ssGSEA-selected_pathways-AML-Unnamed_22
Genes (29): ATF6B, CALR, CANX, DDOST, DNAJB11, EDEM2, ERP29, GANAB, HSPBP1, LMAN2, MAN1B1, MBTPS1, MOGS, OS9, P4HB, PDIA3, PDIA4, PDIA6, PRKCSH, RPN1, RPN2, SEC13, SEC61A1, SIL1, SSR2, SSR4, STT3A, SYVN1, XBP1

Column: pnas.2319366121.sd03.xlsx-ssGSEA-selected_pathways-AML-Unnamed_23
Genes (115): APEX1, BUD23, C1QBP, CANX, DDX56, DIMT1, EBNA1BP2, EIF6, ERAL1, ERCC2, ERI3, EXOSC1, EXOSC5, FBL, FTSJ3, GEMIN4, GRWD1, IMP3, IMP4, LAS1L, MALSU1, MRM3, MRPL11, MRPL12, MRPL17, MRPL18, MRPL2, MRPL21, MRPL22, MRPL24, MRPL27, MRPL3, MRPL4, MRPL40, MRPL43, MRPL44, MRPL45, MRPL51, MRPL57, MRPL9, MRPS15, MRPS2, MRPS22, MRPS23, MRPS26, MRPS33, MRPS34, MRPS35, MRPS6, MRTO4, MYBBP1A, NDUFA7, NHP2, NLE1, NOB1, NOC2L, NOP14, NOP16, NPM3, NSUN5, PDCD11, PELP1, PES1, PWP1, RACK1, RBFA, RPL10, RPL10A, RPL13A, RPL14, RPL15, RPL18, RPL19, RPL22L1, RPL24, RPL3, RPL32, RPL35, RPL36, RPL37, RPL37A, RPL38, RPL4, RPL41, RPL5, RPL6, RPL7A, RPL7L1, RPLP0, RPLP1, RPP40, RPS11, RPS14, RPS18, RPS19, RPS2, RPS21, RPS3A, RPS5, RPS6, RPS6KA2, RPS7, RPS8, RPUSD3, RPUSD4, RRP1, RRP9, SURF6, SUV39H1, TRAF7, UTP11, UTP4, UTP6, WDR12, WDR46

Column: pnas.2319366121.sd03.xlsx-ssGSEA-selected_pathways-AML-Unnamed_24
Genes (13): ALG1, ALG3, ALG5, B4GALT2, DDOST, DPAGT1, DPM3, GANAB, MAN1B1, MOGS, RPN1, RPN2, STT3A

Column: pnas.2319366121.sd03.xlsx-ssGSEA-selected_pathways-AML-Unnamed_25
Genes (11): CALR, CANX, EDEM2, GANAB, MAN1B1, MLEC, MOGS, OS9, PDIA3, PRKCSH, SYVN1

Column: pnas.2319366121.sd03.xlsx-ssGSEA-selected_pathways-AML-Unnamed_26
Genes (55): BUD23, EBNA1BP2, EXOSC1, EXOSC5, FBL, FTSJ3, IMP3, IMP4, LAS1L, NOB1, NOP14, PDCD11, PELP1, PES1, RPL10, RPL10A, RPL13A, RPL14, RPL15, RPL18, RPL19, RPL22L1, RPL24, RPL3, RPL32, RPL35, RPL36, RPL37, RPL37A, RPL38, RPL4, RPL5, RPL6, RPL7A, RPLP0, RPLP1, RPP40, RPS11, RPS14, RPS18, RPS19, RPS2, RPS21, RPS3A, RPS5, RPS6, RPS7, RPS8, RRP1, RRP9, UTP11, UTP4, UTP6, WDR12, WDR46

Column: pnas.2319366121.sd03.xlsx-ssGSEA-selected_pathways-AML-Unnamed_27
Genes (68): ADI1, AFMID, AHCY, AIMP2, ALDH18A1, ALDH4A1, ALDH6A1, ALDH9A1, BCAT2, BCKDHB, CKM, ECHS1, EEFSEC, ETHE1, FAH, GCDH, GCSH, GRHPR, GSTZ1, HAAO, IVD, KARS1, LARS1, MPST, NDUFAB1, NMRAL1, PDHA1, PSMB7, PSPH, PXMP2, QARS1, RPL10, RPL10A, RPL13A, RPL14, RPL15, RPL18, RPL19, RPL22L1, RPL24, RPL3, RPL32, RPL35, RPL36, RPL37, RPL37A, RPL38, RPL4, RPL5, RPL6, RPL7A, RPLP0, RPLP1, RPS11, RPS14, RPS18, RPS19, RPS2, RPS21, RPS3A, RPS5, RPS6, RPS7, RPS8, SRM, SUOX, TST, TXNRD1

Column: pnas.2319366121.sd03.xlsx-ssGSEA-selected_pathways-public-Ensembl_or_Symbol
Genes (1798): A2M, AAAS, AARS1, ABCB1, ABCB4, ABL1, ABRAXAS1, ACADVL, ACD, ACTB, ACTL6A, ACTL6B, ACTR2, ACTR5, ACTR8, ADA, ADAMTS2, ADAMTSL2, ADCY1, ADCY10, ADCY2, ADCY3, ADCY4, ADCY5, ADCY6, ADCY7, ADCY8, ADCY9, ADH1B, ADH5, ADIPOQ, ADIPOR1, ADIPOR2, ADPRS, ADRB2, ADRM1, AGER, AGO4, AGPAT2, AGTR1, AHCY, AIFM1, AK1, AK3, AKT1, AKT1S1, AKT2, AKT3, ALAD, ALDH2, ALDH9A1, ALKBH1, ALKBH2, ALKBH3, ALKBH5, ALYREF, AMBRA1, ANKLE1, ANKRD28, AP5S1, AP5Z1, APBB1, APEX1, APEX2, APLF, APOC3, APOE, APP, APPL1, APRT, APTX, AQR, AR, ARC, AREG, ARHGAP1, ARID1A, ARID1B, ARID2, ARID5A, ARL6IP1, ARPC1B, ASCC1, ASCC2, ASCC3, ASF1A, ATAD1, ATF2, ATF4, ATF6B, ATG101, ATG12, ATG13, ATG14, ATG2A, ATG5, ATM, ATP13A2, ATP23, ATP5PO, ATP6V0A1, ATP6V0A2, ATP6V0B, ATP6V0C, ATP6V0D1, ATP6V0D2, ATP6V0E1, ATP6V0E2, ATP6V1A, ATP6V1B1, ATP6V1B2, ATP6V1C1, ATP6V1C2, ATP6V1D, ATP6V1E1, ATP6V1E2, ATP6V1G1, ATP6V1G2, ATP6V1H, ATP7A, ATR, ATRIP, ATRX, ATXN3, ATXN7, ATXN7L3, AUNIP, AURKA, AURKB, AXIN2, AXL, BABAM1, BABAM2, BACH1, BACH2, BAG3, BAK1, BAP1, BARD1, BAX, BAZ1B, BCAM, BCAP31, BCCIP, BCL10, BCL2, BCL2A1, BCL2L1, BCL7A, BCL7B, BCL7C, BDNF, BECN1, BIRC2, BIRC3, BLM, BMAL1, BMI1, BMP2, BMP6, BNIP3, BNIP3L, BOD1L1, BOLA2, BRAF, BRCA1, BRCA2, BRCC3, BRD7, BRD8, BRF2, BRIP1, BRME1, BRWD1, BSCL2, BTG2, BTK, BUB1B, BUB3, C14orf39, C1QA, C4A, C9orf72, CABIN1, CACNA1A, CALCOCO2, CALM1, CALR, CAMK2A, CAMK2B, CAMK2D, CAMK2G, CAMK4, CAMKK1, CAMKK2, CANT1, CAPN1, CAPNS1, CARD10, CARD8, CARMIL2, CARS1, CASP10, CASP3, CAT, CBX2, CBX4, CBX7, CBX8, CCDC117, CCL1, CCL11, CCL13, CCL19, CCL20, CCL21, CCL26, CCL3, CCL4, CCL5, CCL7, CCN2, CCNA1, CCNA2, CCNE1, CCNE2, CCNH, CCNK, CCNO, CCNT1, CCNT2, CCR1, CCT2, CCT3, CCT4, CCT5, CCT6A, CCT7, CCT8, CD14, CD40LG, CD55, CD9, CDA, CDC14B, CDC25B, CDC42, CDC45, CDC5L, CDC7, CDCA5, CDK1, CDK12, CDK13, CDK2, CDK5, CDK5R1, CDK7, CDK9, CDKN1A, CDKN1B, CDKN2A, CDKN2B, CDKN2D, CEBPA, CEBPB, CEBPG, CENPS, CENPX, CEP164, CERS1, CES1, CETN1, CETN2, CETN3, CETP, CFL1, CFLAR, CGAS, CHAF1A, CHAF1B, CHCHD2, CHD1L, CHD4, CHEK1, CHEK2, CHRNA4, CHTF18, CHTF8, CHUK, CIB1, CIITA, CINP, CISD2, CKS2, CLEC16A, CLN3, CLOCK, CLP1, CLSPN, CLU, CMKLR1, CMPK2, CNOT12, CNR1, CNTF, COG6, COL7A1, COMMD1, COPS2, COPS3, COPS4, COPS5, COPS6, COPS7A, COPS7B, COPS8, COQ7, COX17, CPEB1, CREB1, CREB3, CREB3L1, CREB3L2, CREB3L3, CREB3L4, CREB5, CREBBP, CRY1, CRY2, CSF2RB, CSNK1D, CSNK1E, CSTF3, CTC1, CTDP1, CTF1, CTLA4, CTNNB1, CUL4A, CUL4B, CXCL1, CXCL12, CXCL13, CXCL2, CXCL5, CXCL6, CXCL8, CYBC1, CYCS, CYP19A1, CYP2B6, CYP2C19, CYP4A11, CYREN, DAD1, DAO, DAXX, DBN1, DCLRE1A, DCLRE1B, DCLRE1C, DCN, DCP2, DCTN1, DCTN4, DDB1, DDB2, DDIT3, DDX1, DDX11, DEF6, DEK, DGAT1, DGCR8, DGUOK, DHX36, DHX9, DISC1, DKC1, DLAT, DLD, DLL3, DMAP1, DMC1, DNA2, DNASE2, DNTT, DOCK2, DOCK8, DOT1L, DPF1, DPF2, DPF3, DSCC1, DTL, DTX3L, DUT, DYRK1B, E2F1, EDARADD, EDF1, EEF1A1, EEF1E1, EEF2, EEPD1, EFEMP1, EGF, EGFR, EGR1, EHMT1, EHMT2, EID3, EIF1B, EIF4E, EIF4E1B, EIF4E2, EIF4EBP1, EIF5A2, ELANE, ELAPOR1, ELF4, ELL, ELN, ELOA, ELOA2, ELOB, ELOC, EMD, EME1, EME2, EMSY, ENDOV, ENO1, ENO2, ENY2, EP300, EP400, EPC1, EPC2, EPHB2, EPM2A, EPOR, EPS8, ERAP1, ERBB2, ERCC1, ERCC2, ERCC3, ERCC4, ERCC5, ERCC6, ERCC6L2, ERCC8, ERN1, ESCO2, ESR1, ETAA1, EXD2, EXO1, EXO5, EXOC1, EXOC4, EXOC7, EXOC8, EXOSC10, EYA1, EYA2, EYA3, EYA4, EZH1, EZH2, F13A1, F13B, FAAP100, FAAP20, FAAP24, FADD, FADS1, FAM111A, FAM168A, FAN1, FANCA, FANCB, FANCC, FANCD2, FANCE, FANCF, FANCG, FANCI, FANCL, FANCM, FAS, FASLG, FBH1, FBP1, FBXO4, FBXO6, FBXW7, FCHO1, FCN3, FEN1, FERMT1, FEZ1, FEZ2, FGF10, FGF2, FGF21, FGF23, FGF7, FGFR1, FGFR3, FH, FIGNL1, FLT1, FMN2, FMR1, FNIP1, FOCAD, FOS, FOXL2, FOXM1, FOXO1, FOXO3, FOXO4, FOXP3, FPR2, FTO, FUS, FYCO1, FZR1, GADD45A, GADD45G, GAPDH, GAR1, GBA1, GCK, GCLC, GCLM, GCNA, GDF11, GDF15, GEN1, GFAP, GGN, GH1, GHR, GHRH, GHRHR, GINS2, GINS4, GJA1, GJA4, GLRA1, GLRB, GLS, GLS2, GLUL, GMPR2, GNAI3, GNL3, GNL3L, GOT1, GPHN, GPI, GPIHBP1, GPR3, GPR35, GPS1, GPSM1, GPX1, GPX4, GRB10, GRB2, GRIA1, GRIA2, GRIA3, GRIA4, GRIK1, GRIK2, GRIK3, GRIK4, GRIK5, GRIN1, GRIN2A, GRIN2B, GRIN2C, GRIN2D, GRIN3A, GRIN3B, GRK1, GRM1, GRM2, GRM4, GRM5, GRM7, GRM8, GRN, GSDME, GSK3A, GSK3B, GSR, GSS, GSTA4, GSTP1, GTF2A2, GTF2B, GTF2E2, GTF2F1, GTF2F2, GTF2H1, GTF2H2, GTF2H2C, GTF2H3, GTF2H4, GTF2H5, GTF3C5, GUCY2C, GUK1, H1-0, H1-1, H1-2, H1-3, H1-4, H1-5, H2AB1, H2AC14, H2AC18, H2AC19, H2AC20, H2AC25, H2AC4, H2AC6, H2AC7, H2AC8, H2AJ, H2AX, H2AZ1, H2AZ2, H2BC1, H2BC10, H2BC11, H2BC12, H2BC12L, H2BC13, H2BC14, H2BC15, H2BC17, H2BC21, H2BC26, H2BC3, H2BC4, H2BC5, H2BC6, H2BC7, H2BC8, H2BC9, H3-3A, H3-3B, H3-4, H3C1, H3C10, H3C11, H3C12, H3C2, H3C3, H3C4, H3C6, H3C7, H3C8, H4C1, H4C11, H4C12, H4C13, H4C14, H4C15, H4C16, H4C2, H4C3, H4C4, H4C5, H4C6, H4C8, H4C9, HAT1, HBP1, HCLS1, HDAC1, HDAC10, HDAC2, HDAC3, HDAC6, HDAC7, HDAC8, HDGFL2, HELB, HELLS, HELQ, HERC2, HESX1, HGF, HIC1, HIF1A, HINFP, HIRA, HK3, HLA-B, HLA-DRB1, HLTF, HMBOX1, HMCES, HMGA1, HMGA2, HMGB1, HMGB2, HMGCR, HMGN1, HMOX1, HNRNPA1, HNRNPA2B1, HNRNPC, HNRNPD, HNRNPU, HOXB7, HOXC4, HPF1, HPRT1, HPS1, HRAS, HROB, HSF1, HSF2, HSF2BP, HSP90AA1, HSP90AB1, HSPA1A, HSPA1B, HSPA8, HSPA9, HSPB8, HSPD1, HTRA2, HTT, HUS1, HUS1B, HUWE1, IARS1, IER3, IFFO1, IFNB1, IFNG, IFNGR1, IFNGR2, IGF1, IGF1R, IGF2, IGFBP1, IGFBP2, IGFBP3, IKBKB, IKBKG, IL10, IL10RA, IL10RB, IL12A, IL12B, IL12RB1, IL13, IL13RA1, IL15, IL1A, IL1B, IL1R1, IL1R2, IL1RN, IL2, IL21, IL23R, IL2RB, IL2RG, IL37, IL4, IL4R, IL6, IL6R, IL6ST, IL7, IL7R, IMPDH2, INAVA, ING3, INIP, INO80, INO80B, INO80C, INO80D, INO80E, INS, INSR, INTS3, IRAK1, IRF5, IRGM, IRS1, IRS2, IRS4, ISG15, ISY1, ITGA2, ITPA, ITPR1, IVNS1ABP, JAK1, JAK2, JMY, JUN, JUND, KASH5, KAT2A, KAT2B, KAT5, KAT7, KCNA3, KCNAB3, KDM1A, KDM2A, KDM4A, KDM4B, KDM4D, KDR, KHDC3L, KIF22, KIN, KL, KLF4, KLHL15, KLRC4, KMT5B, KMT5C, KPNA2, KRAS, LACRT, LAMA3, LAMB3, LAMC2, LARP1, LEP, LEPR, LIF, LIG1, LIG3, LIG4, LMNA, LMNB1, LMX1B, LRBA, LRP2, LRRC8A, LRRC8B, LRRC8C, LRRC8D, LRRC8E, LRRK2, LRSAM1, LTA, LTB4R, LTO1, LZTS1, MAD1L1, MAD2L1, MAD2L2, MAGEF1, MAJIN, MAP2K7, MAP3K14, MAP3K4, MAP3K5, MAP3K7, MAPK1, MAPK14, MAPK15, MAPK3, MAPK8, MAPK9, MAPKAPK5, MAPT, MARF1, MASP2, MAX, MBD1, MBD2, MBD3, MBD4, MBD5, MBTD1, MC1R, MCM2, MCM3, MCM4, MCM5, MCM6, MCM7, MCM8, MCM9, MCMDC2, MCRS1, MDC1, MDM2, MEAF6, MED1, MED12, MEFV, MEI1, MEIOB, MEIOC, MEN1, MGME1, MGMT, MIF, MLH1, MLH3, MMEL1, MMP1, MMP10, MMP12, MMP13, MMP14, MMP2, MMP3, MMP7, MMS19, MMS22L, MNAT1, MOAP1, MORF4L1, MORF4L2, MOS, MPC2, MPG, MPLKIP, MPND, MRE11, MRGBP, MRNIP, MRPL40, MSH2, MSH3, MSH4, MSH5, MSH6, MSRA, MST1, MT-CO1, MT1E, MTA1, MTM1, MTMR8, MTOR, MUS81, MUTYH, MVK, MXD1, MXI1, MYC, MYD88, MYH11, MYLK, N4BP2, NABP1, NABP2, NAF1, NAT10, NBN, NCBP2, NCF4, NCOR1, NCOR2, NDC1, NEDD4, NEIL1, NEIL2, NEIL3, NEK2, NEK7, NELFA, NELFB, NELFCD, NELFE, NFE2L1, NFE2L2, NFKB1, NFKB2, NFKBIA, NFRKB, NFX1, NGF, NGFR, NHEJ1, NHP2, NIPBL, NLRC4, NLRP3, NME1, NME3, NME4, NOD1, NOD2, NOG, NONO, NOP10, NOP53, NOS1, NOS2, NOS3, NPAS2, NPC1, NPLOC4, NPM1, NPR2, NR1D2, NR3C1, NRAS, NRBP2, NRG1, NSD2, NSMCE1, NSMCE2, NSMCE3, NSMCE4A, NSMF, NT5C, NT5C3A, NTHL1, NUCKS1, NUDT1, NUDT16L1, NUDT21, NUDT3, NUDT9, NUP107, NUP133, NUP153, NUP155, NUP160, NUP188, NUP205, NUP210, NUP214, NUP35, NUP37, NUP42, NUP43, NUP50, NUP54, NUP58, NUP62, NUP85, NUP88, NUP93, NUP98, NUPR1, NYNRIN, OGG1, OOEP, OPLAH, OPTN, ORM2, OTUB1, OTUB2, PAFAH1B2, PAGR1, PALB2, PAPPA, PARG, PARK7, PARN, PARP1, PARP10, PARP2, PARP3, PARP4, PARP9, PARPBP, PAXIP1, PAXX, PBRM1, PCGF2, PCK1, PCLAF, PCMT1, PCNA, PDE4B, PDE6G, PDGFB, PDGFRA, PDGFRB, PDHA1, PDK1, PDPK1, PDS5A, PDS5B, PECAM1, PEX5, PGM3, PHC1, PHC2, PHC3, PHF10, PHF21A, PHF23, PHGDH, PI4KA, PIAS1, PIAS2, PIAS3, PIAS4, PIDD1, PIF1, PIGF, PIGY, PIK3C3, PIK3CA, PIK3CB, PIK3CD, PIK3CG, PIK3R1, PIK3R2, PIK3R3, PIK3R4, PIM2, PIN1, PINK1, PINX1, PIP4K2A, PIP4K2B, PIP4K2C, PKIB, PLA1A, PLAU, PLAUR, PLCB1, PLCB2, PLCB3, PLCB4, PLCD1, PLCD3, PLCD4, PLCE1, PLCG1, PLCG2, PMCH, PML, PMS1, PMS2, PNKP, PNP, POGZ, POLA1, POLA2, POLB, POLD1, POLD2, POLD3, POLD4, POLDIP2, POLE, POLE2, POLE3, POLE4, POLG, POLG2, POLH, POLI, POLK, POLL, POLM, POLN, POLQ, POLR1C, POLR1D, POLR1H, POLR2A, POLR2B, POLR2C, POLR2D, POLR2E, POLR2F, POLR2G, POLR2H, POLR2I, POLR2J, POLR2K, POLR2L, POLR3C, POLR3GL, POM121, POM121C, PON1, POT1, POU1F1, POU2AF1, PPARA, PPARG, PPARGC1A, PPIE, PPM1D, PPP1CA, PPP1CB, PPP1CC, PPP1R10, PPP3R1, PPP4C, PPP4R2, PPP4R3B, PPP5C, PPP6C, PPP6R3, PRDM9, PRDX1, PRF1, PRIM1, PRIM2, PRIMPOL, PRKAA1, PRKAA2, PRKAB1, PRKAB2, PRKACA, PRKACB, PRKACG, PRKAG1, PRKAG2, PRKAG3, PRKCA, PRKCB, PRKCD, PRKCG, PRKCQ, PRKDC, PRMT6, PROP1, PRORP, PRPF19, PSAT1, PSEN1, PSMD14, PSME4, PSPH, PSTPIP1, PTEN, PTGER1, PTGER2, PTGER3, PTGER4, PTGES, PTGES2, PTGES3, PTGS2, PTK2, PTK2B, PTPN1, PTPN11, PTTG1, PWWP3A, PYCR1, QSOX1, RAB3GAP1, RAB3GAP2, RACK1, RAD1, RAD17, RAD18, RAD21, RAD21L1, RAD23A, RAD23B, RAD50, RAD51, RAD51AP1, RAD51B, RAD51C, RAD51D, RAD52, RAD54B, RAD54L, RAD9A, RAD9B, RADX, RAE1, RALA, RALB, RANBP2, RAP1A, RASGRP1, RB1, RB1CC1, RBBP4, RBBP8, RBCK1, RBX1, RCHY1, RCOR1, RDM1, REC8, RECQL, RECQL4, RECQL5, REL, RELA, RELB, RET, RETN, REV1, REV3L, REXO4, RFC1, RFC2, RFC3, RFC4, RFC5, RFWD3, RFX5, RFXANK, RFXAP, RGN, RHEB, RHNO1, RICTOR, RIF1, RIGI, RING1, RIPK1, RIPK2, RMI1, RMI2, RNASEH2A, RNASEH2B, RNASEH2C, RNF111, RNF113A, RNF138, RNF168, RNF169, RNF2, RNF31, RNF4, RNF41, RNF8, RNMT, RORA, RPA1, RPA2, RPA3, RPA4, RPL11, RPS27A, RPS3, RPS6KA5, RPS6KB1, RPS6KB2, RPTOR, RRM1, RRM2, RRM2B, RTEL1, RUBCN, RUFY4, RUVBL1, RUVBL2, S100A8, S100A9, S100B, SAC3D1, SAMHD1, SCFD1, SCMH1, SCOC, SDCBP, SDHC, SEC13, SEC22B, SEC61A1, SEH1L, SEM1, SEMA4D, SERPINB2, SERPINE1, SESN1, SESN2, SESN3, SETD2, SETMAR, SETX, SF3A3, SF3B3, SF3B5, SFPQ, SFR1, SGF29, SGO2, SH3GLB1, SHC1, SHLD1, SHLD2, SHLD3, SHMT1, SHMT2, SHPRH, SHQ1, SIN3A, SIRT1, SIRT2, SIRT3, SIRT6, SIRT7, SKIC2, SKIC3, SLC13A1, SLC17A6, SLC17A7, SLC1A1, SLC1A2, SLC1A3, SLC1A4, SLC1A6, SLC25A13, SLC25A4, SLC25A5, SLC2A1, SLC2A10, SLC2A3, SLC30A9, SLC37A4, SLC38A1, SLC38A2, SLC38A3, SLC38A5, SLC6A5, SLC6A9, SLC7A10, SLC9A3, SLF1, SLF2, SLX1A, SLX1B, SLX4, SMAD2, SMAD3, SMAD4, SMAD5, SMAD7, SMARCA2, SMARCA4, SMARCA5, SMARCAD1, SMARCAL1, SMARCB1, SMARCC1, SMARCC2, SMARCD1, SMARCD2, SMARCD3, SMARCE1, SMC1A, SMC1B, SMC2, SMC3, SMC4, SMC5, SMC6, SMCHD1, SMCR8, SMG1, SMG5, SMG6, SMUG1, SNAPC4, SNAPC5, SNCG, SNX18, SNX30, SNX32, SNX4, SNX5, SNX6, SNX7, SOCS2, SOCS3, SOD1, SOD2, SP1, SP100, SPATA22, SPI1, SPIB, SPIDR, SPIRE1, SPIRE2, SPO11, SPRTN, SPTLC1, SPTLC2, SQSTM1, SRC, SRR, SRSF6, SSRP1, SST, SSTR3, STAG1, STAG2, STAT1, STAT3, STAT4, STAT5A, STAT5B, STAT6, STING1, STK11, STN1, STUB1, STX11, STX3, STXBP1, STXBP2, SUMO1, SUMO2, SUMO3, SUN1, SUPT16H, SUPT20H, SUPT3H, SUPT4H1, SUPT5H, SUPT7L, SURF1, SWI5, SWSAP1, SYCP1, SYCP2, SYCP3, SYK, TAB1, TAB2, TADA1, TADA2B, TADA3, TAF1, TAF10, TAF12, TAF13, TAF1C, TAF2, TAF4, TAF5, TAF5L, TAF6, TAF6L, TAF7, TAF9, TAOK1, TAOK3, TARBP2, TARS1, TBC1D25, TBK1, TBP, TCEA1, TCF3, TCF4, TCP1, TDG, TDP1, TDP2, TECPR1, TELO2, TEN1, TENT4A, TENT4B, TEP1, TERB1, TERB2, TERF1, TERF2, TERF2IP, TERT, TEX12, TEX15, TEX264, TFAP2A, TFDP1, TFIP11, TFPT, TGFB1, TGFB2, TGFB3, TGFBR1, TGFBR2, TGFBR3, THBD, THBS1, TICAM1, TICRR, TIGAR, TIMELESS, TIMP1, TIMP2, TINF2, TIPIN, TIRAP, TK2, TLR2, TLR4, TLR7, TMED2, TMEM161A, TMEM39A, TMEM67, TNF, TNFAIP3, TNFRSF10C, TNFRSF11A, TNFRSF11B, TNFRSF13C, TNFRSF1A, TNFRSF1B, TNFSF11, TNFSF13B, TNFSF14, TNFSF15, TNKS, TNKS2, TNP1, TNPO3, TOM1, TONSL, TOP1, TOP2A, TOP2B, TOP3A, TOP3B, TOPBP1, TOPORS, TP53, TP53BP1, TP53I3, TP63, TP73, TPP2, TPR, TRADD, TRAF1, TRAF2, TRAF3, TRAF5, TRAF6, TRAIP, TRAP1, TRAPPC11, TREX1, TREX2, TRIM13, TRIM25, TRIM28, TRIP12, TRIP13, TRPM4, TRPS1, TRPV1, TRRAP, TSC1, TSC2, TSG101, TTC5, TTC7A, TTF2, TUBB2A, TWIST1, TXN, TYMS, UBA1, UBA52, UBA7, UBAC2, UBB, UBC, UBE2A, UBE2B, UBE2D2, UBE2D3, UBE2I, UBE2L3, UBE2L6, UBE2N, UBE2NL, UBE2T, UBE2V1, UBE2V2, UBE2W, UBN1, UBQLN1, UBQLN2, UBQLN4, UBR2, UBR5, UBXN1, UCHL1, UCHL5, UCP1, UCP2, UCP3, UFD1, UFL1, UHRF1, UIMC1, ULK1, UMPS, UNC13D, UNG, UPF1, UPF3B, USP1, USP10, USP11, USP22, USP28, USP3, USP30, USP36, USP43, USP45, USP47, USP51, USP7, UVRAG, UVSSA, VCAM1, VCP, VCPIP1, VDAC1, VEGFA, VEGFC, VNN1, VPS13C, VPS13D, VPS26A, VPS26B, VPS28, VPS35, VPS37B, VPS37D, VPS72, WAC, WAS, WDHD1, WDR24, WDR33, WDR45, WDR48, WIPF1, WIPI1, WNT2, WRAP53, WRN, WRNIP1, XAB2, XIAP, XNDC1N, XPA, XPC, XRCC1, XRCC2, XRCC3, XRCC4, XRCC5, XRCC6, XRN1, YEATS4, YLPM1, YWHAZ, YY1, ZAP70, ZBTB1, ZBTB48, ZBTB7A, ZCWPW1, ZFYVE26, ZGRF1, ZMPSTE24, ZMYND8, ZNF365, ZNF707, ZNF827, ZNF830, ZRANB3, ZSCAN4, ZSWIM7, ZWINT

Column: pnas.2319366121.sd03.xlsx-ssGSEA-selected_pathways-epi-gene_symbol
Genes (1090): A1CF, ABRAXAS1, ABRAXAS2, ACTA1, ACTB, ACTL6A, ACTL6B, ACTR3B, ACTR5, ACTR6, ACTR8, ADNP, AEBP2, AICDA, AIRE, ALKBH1, ALKBH4, ALKBH5, ANP32A, ANP32B, ANP32E, AP2A1, APBB1, APEX1, APOBEC1, APOBEC2, APOBEC3A, APOBEC3B, APOBEC3C, APOBEC3D, APOBEC3F, APOBEC3G, APOBEC3H, ARB2A, ARID1A, ARID1B, ARID2, ARID4A, ARID4B, ARRB1, ASCL2, ASF1A, ASF1B, ASH1L, ASH2L, ASIP, ASXL1, ASXL2, ASXL3, ATAD2, ATAD2B, ATAT1, ATF2, ATF7IP, ATF7IP2, ATM, ATN1, ATR, ATRX, ATXN7, ATXN7L3, AURKA, AURKB, AURKC, AXIN1, BABAM1, BABAM2, BACC1, BAHD1, BANP, BAP1, BARD1, BAZ1A, BAZ1B, BAZ2A, BAZ2B, BCOR, BCORL1, BEND3, BMAL1, BMI1, BPTF, BRCA1, BRCA2, BRCC3, BRD1, BRD2, BRD3, BRD4, BRD7, BRD8, BRD9, BRDT, BRMS1, BRMS1L, BRPF1, BRPF3, BRWD1, BRWD3, BUB1, CARM1, CBLL1, CBX1, CBX2, CBX3, CBX4, CBX5, CBX6, CBX7, CBX8, CCNH, CDC6, CDC73, CDK1, CDK17, CDK2, CDK3, CDK5, CDK7, CDK9, CDKN1C, CDY1, CDY1B, CDY2A, CDY2B, CDYL, CDYL2, CECR2, CELF1, CELF2, CELF3, CELF4, CELF5, CELF6, CENPA, CENPB, CENPC, CENPE, CENPF, CENPH, CENPI, CENPK, CENPL, CENPM, CENPN, CENPO, CENPP, CENPQ, CENPT, CENPV, CENPW, CGGBP1, CHAF1A, CHAF1B, CHD1, CHD1L, CHD2, CHD3, CHD4, CHD5, CHD6, CHD7, CHD8, CHD9, CHEK1, CHRAC1, CHTOP, CHUK, CIRSR, CIT, CLNS1A, CLOCK, CPAP, CRB2, CREBBP, CREBZF, CSNK2A1, CTBP1, CTBP2, CTCF, CTCFL, CTR9, CUL1, CUL2, CUL3, CUL4A, CUL4B, CUL5, CXXC1, DAPK3, DAXX, DDB1, DDB2, DDX17, DDX21, DDX5, DDX50, DEK, DHX9, DIRAS3, DMAP1, DNA2, DNAJC1, DNAJC2, DND1, DNMT1, DNMT3A, DNMT3B, DNMT3L, DNTTIP2, DOT1L, DPF1, DPF2, DPF3, DPPA3, DPY30, DR1, DSN1, DTX3L, DYRK1A, DZIP3, E2F6, EED, EEF1AKMT3, EEF1AKMT4, EHMT1, EHMT2, EID1, EID2, EID2B, EIF4A3, ELP1, ELP2, ELP3, ELP4, ELP5, ELP6, EMSY, ENY2, EP300, EP400, EPC1, EPC2, ERBB4, ERCC2, ERCC3, ERCC6, ESCO1, ESCO2, EXOSC1, EXOSC10, EXOSC2, EXOSC3, EXOSC4, EXOSC5, EXOSC6, EXOSC7, EXOSC8, EXOSC9, EYA1, EYA2, EYA3, EYA4, EZH1, EZH2, FAM47E, FBL, FBRS, FBRSL1, FBXL19, FBXO10, FEN1, FOXA1, FOXA2, FOXA3, FOXO1, FOXO3, FOXO4, FOXP1, FOXP2, FOXP3, FOXP4, FTO, GADD45A, GADD45B, GADD45G, GATAD1, GATAD2A, GATAD2B, GFI1, GFI1B, GLMN, GLYR1, GPX1, GSE1, GSK3A, GSK3B, GTF2H1, GTF2H2, GTF2H3, GTF2H4, GTF2H5, GTF2I, GTF3C4, H1-0, H1-1, H1-10, H1-2, H1-3, H1-4, H1-5, H1-6, H1-7, H1-8, H2AB1, H2AB2, H2AB3, H2AC1, H2AC11, H2AC12, H2AC13, H2AC14, H2AC15, H2AC16, H2AC17, H2AC18, H2AC19, H2AC20, H2AC21, H2AC25, H2AC4, H2AC6, H2AC7, H2AC8, H2AJ, H2AL3, H2AX, H2AZ1, H2AZ2, H2BC1, H2BC10, H2BC11, H2BC12, H2BC12L, H2BC13, H2BC14, H2BC15, H2BC17, H2BC18, H2BC21, H2BC26, H2BC3, H2BC4, H2BC5, H2BC6, H2BC7, H2BC8, H2BC9, H2BK1, H2BW1, H2BW2, H3-3A, H3-3B, H3-4, H3-5, H3-7, H3C1, H3C10, H3C11, H3C12, H3C13, H3C14, H3C15, H3C2, H3C3, H3C4, H3C6, H3C7, H3C8, H3Y1, H3Y2, H4C1, H4C11, H4C12, H4C13, H4C14, H4C15, H4C16, H4C2, H4C3, H4C4, H4C5, H4C6, H4C7, H4C8, H4C9, HASPIN, HAT1, HCFC1, HCFC2, HDAC1, HDAC10, HDAC11, HDAC2, HDAC3, HDAC4, HDAC5, HDAC6, HDAC7, HDAC8, HDAC9, HDGF, HDGFL1, HDGFL2, HDGFL3, HELLS, HIF1AN, HINFP, HIRA, HIRIP3, HJURP, HLCS, HLTF, HMG20A, HMG20B, HMGA1, HMGA2, HMGB1, HMGN1, HMGN2, HMGN3, HMGN4, HMGN5, HNRNPL, HNRNPM, HNRNPU, HP1BP3, HR, HSFX3, HSPA1A, HSPA1B, HSPBAP1, HUWE1, IFI16, IGF2, IKZF1, IKZF3, ING1, ING2, ING3, ING4, ING5, INO80, INO80B, INO80C, INO80D, INO80E, INTS12, JADE1, JADE2, JADE3, JAK2, JARID2, JDP2, JMJD1C, JMJD4, JMJD6, JMJD7, JMJD8, KANSL1, KANSL2, KANSL3, KAT2A, KAT2B, KAT5, KAT6A, KAT6B, KAT7, KAT8, KCNQ1, KDM1A, KDM1B, KDM2A, KDM2B, KDM3A, KDM3B, KDM4A, KDM4B, KDM4C, KDM4D, KDM4E, KDM5A, KDM5B, KDM5C, KDM5D, KDM6A, KDM6B, KDM7A, KDM8, KEAP1, KHDRBS1, KLF18, KLF2, KMT2A, KMT2B, KMT2C, KMT2D, KMT2E, KMT5A, KMT5B, KMT5C, KNTC1, L3MBTL1, L3MBTL2, L3MBTL3, L3MBTL4, LAS1L, LBR, LEO1, LHX2, LMNA, LMNB1, LMNB2, LRIF1, LRWD1, MACROH2A1, MACROH2A2, MAGOH, MAP3K12, MAP3K20, MAP3K7, MAPKAPK3, MASTL, MAX, MAZ, MBD1, MBD2, MBD3, MBD3L1, MBD3L2, MBD3L2B, MBD3L3, MBD3L4, MBD3L5, MBD4, MBD5, MBD6, MBIP, MBNL1, MBNL3, MBTD1, MCM2, MCM3, MCM4, MCM5, MCM6, MCM7, MCRS1, MDC1, MEAF6, MECOM, MECP2, MEN1, METTL13, METTL14, METTL16, METTL21A, METTL3, METTL4, MGA, MIS12, MIS18A, MIS18BP1, MLLT1, MLLT10, MLLT6, MNAT1, MORC1, MORC2, MORF4L1, MORF4L2, MOV10, MPHOSPH8, MPND, MRGBP, MSH6, MSL1, MSL2, MSL3, MST1, MTA1, MTA2, MTA3, MTF1, MTF2, MYBBP1A, MYC, MYO1C, MYSM1, NAA60, NAP1L1, NAP1L2, NAP1L4, NASP, NAT10, NBN, NCOA1, NCOA2, NCOA3, NCOA6, NCOR1, NCOR2, NDC80, NDN, NEK6, NEK9, NFE2, NFRKB, NFYA, NFYB, NFYC, NIBAN2, NIPBL, NOC2L, NPAS2, NPM1, NPM2, NSD1, NSD2, NSD3, NSL1, NSRP1, NSUN2, NSUN6, NTMT1, NTMT2, NUCLEOLIN, NUF2, NUP98, OGA, OGT, OIP5, ORC1, PADI1, PADI2, PADI3, PADI4, PAF1, PAGR1, PAK2, PARG, PARP1, PARP10, PARP11, PARP12, PARP14, PARP15, PARP16, PARP2, PARP3, PARP4, PARP6, PARP8, PARP9, PAXIP1, PBK, PBRM1, PCGF1, PCGF2, PCGF3, PCGF5, PCGF6, PCNA, PDP1, PELP1, PHC1, PHC2, PHC3, PHF1, PHF10, PHF11, PHF12, PHF13, PHF14, PHF19, PHF2, PHF20, PHF20L1, PHF21A, PHF21B, PHF23, PHF3, PHF5A, PHF6, PHF7, PHF8, PHIP, PIK3CA, PIWIL4, PKM, PKN1, POGZ, POLE3, POLR1A, POLR1B, POLR1C, POLR1D, POLR1E, POLR1F, POLR1G, POLR1H, POLR2E, POLR2F, POLR2H, POLR2K, POLR2L, PPARGC1A, PPHLN1, PPM1D, PPM1G, PPP2CA, PPP4C, PPP4R2, PPP4R3A, PPP4R3B, PPP5C, PQBP1, PRDM1, PRDM10, PRDM11, PRDM12, PRDM13, PRDM14, PRDM15, PRDM16, PRDM2, PRDM4, PRDM5, PRDM6, PRDM7, PRDM8, PRDM9, PRKAA1, PRKAA2, PRKAB1, PRKAB2, PRKAG1, PRKAG2, PRKAG3, PRKCA, PRKCB, PRKCD, PRKDC, PRM1, PRM2, PRM3, PRMT1, PRMT2, PRMT3, PRMT5, PRMT6, PRMT7, PRMT8, PRMT9, PRPF31, PRR14, PSIP1, PTBP1, PUF60, PWWP3B, RAD18, RAD51, RAD54B, RAD54L, RAD54L2, RAG1, RAG2, RAI1, RARA, RB1, RBBP4, RBBP5, RBBP7, RBFOX1, RBM11, RBM15, RBM15B, RBM17, RBM24, RBM25, RBM4, RBM5, RBM7, RBM8A, RBMY1A1, RBX1, RCC1, RCOR1, RCOR3, RESF1, REST, RIF1, RING1, RIOX1, RIOX2, RLIM, RMI1, RNF168, RNF17, RNF2, RNF20, RNF40, RNF8, RNPS1, RPS6KA3, RPS6KA4, RPS6KA5, RPUSD3, RRP8, RSF1, RSRC1, RUVBL1, RUVBL2, RYBP, SAFB, SAMD1, SAP130, SAP18, SAP25, SAP30, SAP30BP, SAP30L, SATB1, SATB2, SCMH1, SCML2, SCML4, SENP1, SENP3, SERPINE1, SET, SETD1A, SETD1B, SETD2, SETD3, SETD4, SETD5, SETD6, SETD7, SETD9, SETDB1, SETDB2, SETMAR, SF3B1, SF3B3, SFMBT1, SFMBT2, SFPQ, SFSWAP, SGF29, SHPRH, SIN3A, SIN3B, SIRT1, SIRT2, SIRT3, SIRT4, SIRT5, SIRT6, SIRT7, SKA1, SKA2, SKA3, SKP1, SLF1, SLK, SLU7, SMARCA1, SMARCA2, SMARCA4, SMARCA5, SMARCAD1, SMARCAL1, SMARCB1, SMARCC1, SMARCC2, SMARCD1, SMARCD2, SMARCD3, SMARCE1, SMC1A, SMC1B, SMCHD1, SMYD1, SMYD2, SMYD3, SMYD4, SMYD5, SNAI2, SP1, SP100, SP140, SP140L, SPC24, SPC25, SPEN, SPHK2, SPI1, SPOP, SPTY2D1, SRC, SRCAP, SRRM4, SRSF1, SRSF10, SRSF12, SRSF3, SRSF6, SS18L1, SS18L2, SSRP1, STK4, SUDS3, SUPT16H, SUPT3H, SUPT6H, SUPT7L, SUV39H1, SUV39H2, SUZ12, SYNCRIP, TADA1, TADA2A, TADA2B, TADA3, TAF1, TAF10, TAF12, TAF1A, TAF1B, TAF1C, TAF1D, TAF1L, TAF2, TAF3, TAF4, TAF5, TAF5L, TAF6, TAF6L, TAF7, TAF8, TAF9, TAF9B, TASOR, TASOR2, TBL1XR1, TBP, TDG, TDRD3, TDRD7, TDRKH, TERF2, TET1, TET2, TET3, TEX10, TEX15, TFAP2C, TFDP1, TFPT, THRAP3, TLE1, TLE2, TLE4, TLK1, TLK2, TNP1, TNP2, TONSL, TOP2A, TOP2B, TP53, TP53BP1, TPR, TRA2B, TRIM16, TRIM24, TRIM27, TRIM28, TRIM33, TRIM66, TRRAP, TRUB2, TSSK6, TTF1, TTK, TYW5, U2AF2, UBE2A, UBE2B, UBE2D1, UBE2D3, UBE2E1, UBE2H, UBE2N, UBE2T, UBN1, UBR1, UBR2, UBR3, UBR4, UBR5, UBR7, UBTF, UCHL5, UHRF1, UHRF2, UIMC1, UNG, USP11, USP12, USP15, USP16, USP17L2, USP21, USP22, USP3, USP36, USP44, USP46, USP49, USP7, UTY, VDR, VIRMA, VPS72, VRK1, WAC, WBP2, WDR5, WDR77, WDR82, WSB2, WTAP, YAF2, YEATS2, YEATS4, YTHDC1, YWHAB, YWHAE, YWHAZ, YY1, ZBTB16, ZBTB33, ZBTB38, ZBTB4, ZBTB7A, ZBTB7C, ZC3H13, ZCWPW1, ZDBF2, ZFP57, ZGPAT, ZHX1, ZMPSTE24, ZMYM1, ZMYM2, ZMYM3, ZMYM4, ZMYM5, ZMYM6, ZMYND11, ZMYND8, ZNF217, ZNF304, ZNF335, ZNF445, ZNF516, ZNF532, ZNF541, ZNF592, ZNF687, ZNF711, ZNFX1, ZNHIT1, ZRANB3, ZW10, ZWILCH, ZZZ3
